Gene lists read by software from the paper's tables and supplementary files (Rummagene). Names were converted to human gene symbols, whatever the organism studied; row order is not kept.

Genes (6): BRINP3, MINDY1, MINDY2, PIMREG, RIPOR1, SINHCAF
Column: 41408_2023_863_MOESM2_ESM.pdf-149-FAM5B
Caption: ~2-fold increase in global transcript abundance in diploid cells (Fig. 2a, b, Supplementary Figure **1**)  Supplementary Table 1

Genes (5): FAM81A, FAM81B, SACK1A, SACK1B, SACK1C
Column: 41408_2023_863_MOESM2_ESM.pdf-150-FAM78B
Caption: ~2-fold increase in global transcript abundance in diploid cells (Fig. 2a, b, Supplementary Figure **1**)  Supplementary Table 1

Genes (25): CIAO2A, CIAO2B, CIBAR1, CIBAR2, EEF2KMT, FAM86B1, FAM86B2, FAM89A, FAM89B, FAM8A1, FAM90A1, FAM90A10, FAM90A7, FAM91A1, FAM9A, FAM9B, LRATD1, LRATD2, SACK1E, SACK1F, SACK1G, SACK1H, TSLIG3A, TSLIG3B, TSLIG3C
Column: 41408_2023_863_MOESM2_ESM.pdf-151-FAM83D
Caption: ~2-fold increase in global transcript abundance in diploid cells (Fig. 2a, b, Supplementary Figure **1**)  Supplementary Table 1

Genes (41): FANCA, FANCB, FANCC, FANCD2, FANCD2OS, FANCE, FANCF, FANCG, FANCI, FANCL, FANCM, FANK1, FAP, FAR1, FAR2, FARP1, FARP2, FARS2, FARSA, FARSB, FAS, FASLG, FASN, FASTK, FASTKD1, FASTKD2, FASTKD3, FASTKD5, FAT1, FAT2, FAT3, FAT4, FATE1, FAU, FAXC, FBF1, FBL, FBLIM1, FBLL1, FBLN1, FBLN2
Column: 41408_2023_863_MOESM2_ESM.pdf-152-FAN1
Caption: ~2-fold increase in global transcript abundance in diploid cells (Fig. 2a, b, Supplementary Figure **1**)  Supplementary Table 1

Genes (37): FBH1, FBN2, FBN3, FBP1, FBP2, FBRS, FBRSL1, FBXL12, FBXL13, FBXL14, FBXL15, FBXL16, FBXL17, FBXL18, FBXL19, FBXL2, FBXL20, FBXL22, FBXL3, FBXL4, FBXL5, FBXL6, FBXL7, FBXL8, FBXO10, FBXO11, FBXO15, FBXO16, FBXO17, FBXO2, FBXO21, FBXO22, FBXO24, FBXO25, FBXO27, FBXO28, FBXO3
Column: 41408_2023_863_MOESM2_ESM.pdf-153-FBN1
Caption: ~2-fold increase in global transcript abundance in diploid cells (Fig. 2a, b, Supplementary Figure **1**)  Supplementary Table 1

Genes (39): FBXO31, FBXO32, FBXO33, FBXO34, FBXO36, FBXO38, FBXO39, FBXO4, FBXO40, FBXO41, FBXO42, FBXO43, FBXO44, FBXO45, FBXO46, FBXO47, FBXO48, FBXO5, FBXO6, FBXO7, FBXO8, FBXO9, FBXW10, FBXW11, FBXW12, FBXW2, FBXW4, FBXW5, FBXW7, FBXW8, FBXW9, FCAMR, FCAR, FCER1A, FCER1G, FCER2, FCF1, FCGBP, FCGR1A
Column: 41408_2023_863_MOESM2_ESM.pdf-154-FBXO30
Caption: ~2-fold increase in global transcript abundance in diploid cells (Fig. 2a, b, Supplementary Figure **1**)  Supplementary Table 1

Genes (37): FCGR2C, FCGR3A, FCGR3B, FCGRT, FCHO1, FCHO2, FCHSD1, FCHSD2, FCN1, FCN2, FCN3, FCRL1, FCRL2, FCRL3, FCRL4, FCRL5, FCRL6, FCRLA, FCRLB, FDCSP, FDFT1, FDPS, FDX1, FDX2, FDXACB1, FDXR, FECH, FEM1A, FEM1B, FEM1C, FEN1, FER, FER1L5, FER1L6, FERD3L, FERMT1, FERMT2
Column: 41408_2023_863_MOESM2_ESM.pdf-155-FCGR2B
Caption: ~2-fold increase in global transcript abundance in diploid cells (Fig. 2a, b, Supplementary Figure **1**)  Supplementary Table 1

Genes (34): FEV, FEZ1, FEZ2, FEZF1, FEZF2, FFAR1, FFAR2, FFAR3, FFAR4, FGA, FGB, FGD1, FGD2, FGD3, FGD4, FGD5, FGD6, FGF1, FGF10, FGF11, FGF12, FGF13, FGF14, FGF16, FGF17, FGF18, FGF19, FGF2, FGF20, FGF21, FGF22, FGF23, FGF3, FGF4
Column: 41408_2023_863_MOESM2_ESM.pdf-156-FETUB
Caption: ~2-fold increase in global transcript abundance in diploid cells (Fig. 2a, b, Supplementary Figure **1**)  Supplementary Table 1

Genes (39): CEP43, FGF7, FGF8, FGF9, FGFBP1, FGFBP2, FGFBP3, FGFR1, FGFR1OP2, FGFR2, FGFR3, FGFR4, FGFRL1, FGG, FGGY, FGL1, FGL2, FGR, FH, FHAD1, FHDC1, FHIT, FHL1, FHL2, FHL3, FHL5, FHOD1, FHOD3, FIBCD1, FIBIN, FIBP, FICD, FIG4, FIGLA, FIGN, FIGNL1, FIGNL2, FILIP1, VEGFD
Column: 41408_2023_863_MOESM2_ESM.pdf-157-FGF6
Caption: ~2-fold increase in global transcript abundance in diploid cells (Fig. 2a, b, Supplementary Figure **1**)  Supplementary Table 1

Genes (26): FITM2, FIZ1, FJX1, FKBP10, FKBP11, FKBP14, FKBP15, FKBP1A, FKBP1B, FKBP2, FKBP3, FKBP4, FKBP5, FKBP6, FKBP7, FKBP8, FKBP9, FKBPL, FKRP, FKTN, FLAD1, FLCN, FLG, FLG2, FLI1, FLII
Column: 41408_2023_863_MOESM2_ESM.pdf-158-FITM1
Caption: ~2-fold increase in global transcript abundance in diploid cells (Fig. 2a, b, Supplementary Figure **1**)  Supplementary Table 1

Genes (38): FLT1, FLT3, FLT3LG, FLT4, FLVCR1, FLVCR2, FLYWCH1, FLYWCH2, FMN1, FMN2, FMNL1, FMNL2, FMNL3, FMO1, FMO2, FMO3, FMO4, FMO5, FMOD, FMR1, FMR1NB, FN1, FN3K, FN3KRP, FNBP1, FNBP1L, FNBP4, FNDC1, FNDC3A, FNDC3B, FNDC4, FNDC5, FNDC7, FNDC8, FNDC9, FNIP1, FNIP2, FNTA
Column: 41408_2023_863_MOESM2_ESM.pdf-161-FLRT3
Caption: ~2-fold increase in global transcript abundance in diploid cells (Fig. 2a, b, Supplementary Figure **1**)  Supplementary Table 1

Genes (36): CEP20, FOLR1, FOLR2, FOLR3, FOS, FOSB, FOSL1, FOSL2, FOXA1, FOXA2, FOXA3, FOXB1, FOXB2, FOXC1, FOXC2, FOXD1, FOXD2, FOXD3, FOXD4, FOXD4L1, FOXD4L3, FOXD4L4, FOXD4L5, FOXD4L6, FOXE1, FOXE3, FOXF1, FOXF2, FOXG1, FOXH1, FOXI1, FOXI2, FOXI3, FOXJ1, FTCDNL1, IZUMO1R
Column: 41408_2023_863_MOESM2_ESM.pdf-162-FOLH1
Caption: ~2-fold increase in global transcript abundance in diploid cells (Fig. 2a, b, Supplementary Figure **1**)  Supplementary Table 1

Genes (36): FOXL2, FOXM1, FOXN1, FOXN2, FOXN3, FOXN4, FOXO1, FOXO3, FOXO3B, FOXO4, FOXP1, FOXP2, FOXP3, FOXP4, FOXQ1, FOXR1, FOXR2, FOXRED1, FOXRED2, FOXS1, FPGS, FPGT, FPGT-TNNI3K, FPR1, FPR2, FPR3, FRA10AC1, FRAS1, FRAT1, FRAT2, FREM1, FREM2, FREM3, FRG1, FRG2, TMEM8B
Column: 41408_2023_863_MOESM2_ESM.pdf-163-FOXL1
Caption: ~2-fold increase in global transcript abundance in diploid cells (Fig. 2a, b, Supplementary Figure **1**)  Supplementary Table 1

Genes (38): FRG2C, FRK, FRMD1, FRMD3, FRMD4A, FRMD4B, FRMD5, FRMD6, FRMD7, FRMD8, FRMPD1, FRMPD2, FRMPD4, FRRS1, FRRS1L, FRS2, FRS3, FRY, FRYL, FRZB, FSBP, FSCB, FSCN1, FSCN2, FSCN3, FSD1, FSD1L, FSD2, FSHB, FSHR, FSIP1, FSIP2, FST, FSTL1, FSTL3, FSTL4, FSTL5, FTCD
Column: 41408_2023_863_MOESM2_ESM.pdf-164-FRG2B
Caption: ~2-fold increase in global transcript abundance in diploid cells (Fig. 2a, b, Supplementary Figure **1**)  Supplementary Table 1

Genes (36): CMTR1, CMTR2, FCSK, FTHL17, FTL, FTMT, FTO, FTSJ1, FTSJ3, FUBP1, FUBP3, FUCA1, FUCA2, FUNDC1, FUNDC2, FUOM, FURIN, FUS, FUT1, FUT2, FUT3, FUT4, FUT5, FUT6, FUT7, FUT8, FUT9, FUZ, FXN, FXR1, FXR2, FXYD1, FXYD2, MRM2, POFUT3, POFUT4
Column: 41408_2023_863_MOESM2_ESM.pdf-165-FTH1P18
Caption: ~2-fold increase in global transcript abundance in diploid cells (Fig. 2a, b, Supplementary Figure **1**)  Supplementary Table 1

Genes (38): FXYD4, FXYD5, FXYD6, FXYD6-FXYD2, FXYD7, FYB1, FYCO1, FYN, FYTTD1, FZD1, FZD10, FZD2, FZD3, FZD4, FZD5, FZD6, FZD7, FZD8, FZD9, FZR1, G0S2, G2E3, G3BP1, G3BP2, G6PC1, G6PC2, G6PC3, G6PD, GAA, GAB1, GAB2, GAB3, GAB4, GABARAP, GABARAPL1, GABARAPL2, GABBR1, GABBR2
Column: 41408_2023_863_MOESM2_ESM.pdf-166-FXYD3
Caption: ~2-fold increase in global transcript abundance in diploid cells (Fig. 2a, b, Supplementary Figure **1**)  Supplementary Table 1

Genes (41): GABRA2, GABRA3, GABRA4, GABRA5, GABRA6, GABRB1, GABRB2, GABRB3, GABRD, GABRE, GABRG1, GABRG2, GABRG3, GABRP, GABRQ, GABRR1, GABRR2, GABRR3, GAD1, GAD2, GADD45A, GADD45B, GADD45G, GADD45GIP1, GADL1, GAGE1, GAGE10, GAGE12B, GAGE12C, GAGE12D, GAGE12E, GAGE12F, GAGE12G, GAGE12H, GAGE12I, GAGE12J, GAGE13, GAGE2A, GAGE2B, GAGE2C, GAGE2D
Column: 41408_2023_863_MOESM2_ESM.pdf-167-GABRA1
Caption: ~2-fold increase in global transcript abundance in diploid cells (Fig. 2a, b, Supplementary Figure **1**)  Supplementary Table 1

Genes (40): GAGE4, GAGE5, GAGE6, GAGE7, GAGE8, GAK, GAL, GAL3ST1, GAL3ST2, GAL3ST3, GAL3ST4, GALC, GALE, GALK1, GALK2, GALM, GALNS, GALNT1, GALNT10, GALNT11, GALNT12, GALNT13, GALNT14, GALNT15, GALNT16, GALNT18, GALNT2, GALNT3, GALNT4, GALNT5, GALNT6, GALNT7, GALNT8, GALNT9, GALNTL5, GALNTL6, GALP, GALR1, GALR2, GALR3
Column: 41408_2023_863_MOESM2_ESM.pdf-168-GAGE2E
Caption: ~2-fold increase in global transcript abundance in diploid cells (Fig. 2a, b, Supplementary Figure **1**)  Supplementary Table 1

Genes (31): CASTOR1, CASTOR2, DRC4, GAPDH, GAPDHS, GAPT, GAPVD1, GAR1, GAREM1, GAREM2, GARNL3, GART, GAS1, GAS2, GAS2L1, GAS2L2, GAS2L3, GAS6, GAS7, GAST, GATA1, GATA2, GATA3, GATA4, GATA5, GATA6, GATAD1, GATAD2A, GATAD2B, GATC, GATM
Column: 41408_2023_863_MOESM2_ESM.pdf-169-GAP43
Caption: ~2-fold increase in global transcript abundance in diploid cells (Fig. 2a, b, Supplementary Figure **1**)  Supplementary Table 1

Genes (38): GBE1, GBF1, GBGT1, GBP1, GBP2, GBP3, GBP4, GBP5, GBP6, GBP7, GBX1, GBX2, GC, GCA, GCAT, GCC1, GCC2, GCDH, GCFC2, GCG, GCGR, GCH1, GCHFR, GCK, GCKR, GCLC, GCLM, GCM1, GCM2, GCN1, GCNT1, GCNT2, GCNT3, GCNT4, GCNT7, GCOM1, GCSAM, NIPSNAP2
Column: 41408_2023_863_MOESM2_ESM.pdf-170-GBA3
Caption: ~2-fold increase in global transcript abundance in diploid cells (Fig. 2a, b, Supplementary Figure **1**)  Supplementary Table 1

Genes (35): GCSH, GDA, GDAP1, GDAP1L1, GDAP2, GDE1, GDF1, GDF10, GDF11, GDF15, GDF2, GDF3, GDF5, GDF6, GDF7, GDF9, GDI1, GDI2, GDNF, GDPD1, GDPD2, GDPD3, GDPD4, GDPD5, GDPGP1, GEM, GEMIN2, GEMIN4, GEMIN5, GEMIN6, GEMIN7, GEMIN8, GEN1, GET4, GFAP
Column: 41408_2023_863_MOESM2_ESM.pdf-171-GCSAML-AS1
Caption: ~2-fold increase in global transcript abundance in diploid cells (Fig. 2a, b, Supplementary Figure **1**)  Supplementary Table 1

Genes (38): GFM2, GFOD1, GFOD2, GFPT1, GFPT2, GFRA1, GFRA2, GFRA3, GFRA4, GFRAL, GGA1, GGA2, GGA3, GGACT, GGCT, GGCX, GGH, GGN, GGNBP2, GGPS1, GGT1, GGT5, GGT6, GGT7, GGTA1, GGTLC1, GGTLC2, GH1, GH2, GHDC, GHITM, GHR, GHRH, GHRHR, GHRL, GHSR, GID4, GID8
Column: 41408_2023_863_MOESM2_ESM.pdf-172-GFM1
Caption: ~2-fold increase in global transcript abundance in diploid cells (Fig. 2a, b, Supplementary Figure **1**)  Supplementary Table 1

Genes (41): GIGYF1, GIGYF2, GIMAP1, GIMAP1-GIMAP5, GIMAP2, GIMAP4, GIMAP5, GIMAP6, GIMAP7, GIMAP8, GIMD1, GIN1, GINM1, GINS1, GINS2, GINS3, GINS4, GIP, GIPC1, GIPC2, GIPC3, GIPR, GIT1, GIT2, GJA1, GJA10, GJA3, GJA4, GJA5, GJA8, GJA9, GJB1, GJB2, GJB3, GJB4, GJB5, GJB6, GJB7, GJC1, GJC2, GJC3
Column: 41408_2023_863_MOESM2_ESM.pdf-173-GIF
Caption: ~2-fold increase in global transcript abundance in diploid cells (Fig. 2a, b, Supplementary Figure **1**)  Supplementary Table 1

Genes (40): GJD3, GJD4, GK, GK2, GK3, GK5, GKAP1, GKN1, GKN2, GLA, GLB1, GLB1L, GLB1L2, GLB1L3, GLCCI1, GLCE, GLDC, GLDN, GLE1, GLG1, GLI1, GLI2, GLI3, GLI4, GLIPR1, GLIPR1L1, GLIPR1L2, GLIPR2, GLIS1, GLIS2, GLIS3, GLMN, GLO1, GLOD4, GLOD5, GLP1R, GLP2R, GLRA1, GLRA2, GLRA3
Column: 41408_2023_863_MOESM2_ESM.pdf-174-GJD2
Caption: ~2-fold increase in global transcript abundance in diploid cells (Fig. 2a, b, Supplementary Figure **1**)  Supplementary Table 1

Genes (38): BICRA, BICRAL, COLGALT1, COLGALT2, CPTP, GLRX, GLRX2, GLRX3, GLRX5, GLS, GLS2, GLT1D1, GLT6D1, GLT8D1, GLT8D2, GLTP, GLTPD2, GLUD1, GLUD2, GLUL, GLYAT, GLYATL1, GLYATL2, GLYATL3, GLYCTK, GLYR1, GM2A, GMCL1, GMCL2, GMDS, GMEB1, GMEB2, GMFB, GMFG, GMIP, GML, GMNC, NOP53
Column: 41408_2023_863_MOESM2_ESM.pdf-175-GLRB
Caption: ~2-fold increase in global transcript abundance in diploid cells (Fig. 2a, b, Supplementary Figure **1**)  Supplementary Table 1

Genes (40): GMPPA, GMPPB, GMPR, GMPR2, GMPS, GNA11, GNA12, GNA13, GNA14, GNA15, GNAI1, GNAI2, GNAI3, GNAL, GNAO1, GNAQ, GNAS, GNAT1, GNAT2, GNAT3, GNAZ, GNB1, GNB1L, GNB2, GNB3, GNB4, GNB5, GNE, GNG10, GNG11, GNG12, GNG13, GNG2, GNG3, GNG4, GNG5, GNG7, GNG8, GNGT1, RACK1
Column: 41408_2023_863_MOESM2_ESM.pdf-176-GMNN
Caption: ~2-fold increase in global transcript abundance in diploid cells (Fig. 2a, b, Supplementary Figure **1**)  Supplementary Table 1

Genes (35): GNL1, GNL2, GNL3, GNL3L, GNLY, GNMT, GNPAT, GNPDA1, GNPDA2, GNPNAT1, GNPTAB, GNPTG, GNRH1, GNRH2, GNRHR, GNS, GOLGA1, GOLGA2, GOLGA3, GOLGA4, GOLGA5, GOLGA6A, GOLGA6B, GOLGA6C, GOLGA6D, GOLGA6L1, GOLGA6L10, GOLGA6L4, GOLGA6L6, GOLGA6L7, GOLGA6L9, GOLGA7, GOLGA7B, GOLGA8A, GOLGA8B
Column: 41408_2023_863_MOESM2_ESM.pdf-177-GNGT2
Caption: ~2-fold increase in global transcript abundance in diploid cells (Fig. 2a, b, Supplementary Figure **1**)  Supplementary Table 1

Genes (40): GOLGA8F, GOLGA8G, GOLGA8S, GOLGA8T, GOLGB1, GOLIM4, GOLM1, GOLPH3, GOLPH3L, GOLT1A, GOLT1B, GON4L, GOPC, GORAB, GORASP1, GORASP2, GOSR1, GOSR2, GOT1, GOT1L1, GOT2, GP1BA, GP1BB, GP2, GP5, GP6, GP9, GPA33, GPAA1, GPAM, GPANK1, GPAT2, GPATCH1, GPATCH11, GPATCH2, GPATCH2L, GPATCH3, GPATCH4, GPATCH8, GPBAR1
Column: 41408_2023_863_MOESM2_ESM.pdf-178-GOLGA8DP
Caption: ~2-fold increase in global transcript abundance in diploid cells (Fig. 2a, b, Supplementary Figure **1**)  Supplementary Table 1

Genes (39): ADGRA1, ADGRA2, ADGRF1, ADGRF3, ADGRF4, ADGRF5, ADGRG4, ADGRG5, CMKLR2, GPBP1L1, GPC1, GPC2, GPC3, GPC4, GPC5, GPC6, GPCPD1, GPD1, GPD1L, GPD2, GPER1, GPHA2, GPHB5, GPHN, GPI, GPIHBP1, GPKOW, GPLD1, GPM6A, GPM6B, GPN1, GPN2, GPN3, GPNMB, GPR101, GPR107, GPR108, GPR119, GPR12
Column: 41408_2023_863_MOESM2_ESM.pdf-179-GPBP1
Caption: ~2-fold increase in global transcript abundance in diploid cells (Fig. 2a, b, Supplementary Figure **1**)  Supplementary Table 1

Genes (41): ACKR5, ADGRD1, ADGRD2, ADGRG6, ADGRG7, GPR132, GPR135, GPR137, GPR137B, GPR137C, GPR139, GPR141, GPR142, GPR143, GPR146, GPR148, GPR149, GPR15, GPR150, GPR151, GPR152, GPR153, GPR155, GPR156, GPR157, GPR158, GPR160, GPR161, GPR162, GPR17, GPR171, GPR173, GPR174, GPR176, GPR179, GPR18, GPR180, GPR183, GPR19, GPR20, GPR21
Column: 41408_2023_863_MOESM2_ESM.pdf-180-GPR125
Caption: ~2-fold increase in global transcript abundance in diploid cells (Fig. 2a, b, Supplementary Figure **1**)  Supplementary Table 1

Genes (41): ADGRG1, ADGRG2, ADGRG3, ADGRV1, GPHRA, GPHRB, GPR25, GPR26, GPR27, GPR3, GPR31, GPR32, GPR33, GPR34, GPR35, GPR37, GPR37L1, GPR39, GPR4, GPR45, GPR50, GPR52, GPR55, GPR6, GPR61, GPR62, GPR63, GPR65, GPR68, GPR75, GPR75-ASB3, GPR78, GPR82, GPR83, GPR84, GPR85, GPR87, GPR88, GPRASP1, GPRASP2, GPRC5A
Column: 41408_2023_863_MOESM2_ESM.pdf-181-GPR22
Caption: ~2-fold increase in global transcript abundance in diploid cells (Fig. 2a, b, Supplementary Figure **1**)  Supplementary Table 1

Genes (40): GPRC6A, GPRIN1, GPRIN2, GPRIN3, GPS1, GPS2, GPSM1, GPSM2, GPSM3, GPT, GPT2, GPX1, GPX2, GPX3, GPX4, GPX5, GPX6, GPX7, GPX8, GRAMD1A, GRAMD1B, GRAMD1C, GRAMD2A, GRAMD2B, GRAMD4, GRAP, GRAP2, GRAPL, GRB10, GRB14, GRB2, GRB7, GREB1, GREB1L, GREM1, GREM2, GRHL1, GRHL2, GRHL3, TAMALIN
Column: 41408_2023_863_MOESM2_ESM.pdf-182-GPRC5D
Caption: ~2-fold increase in global transcript abundance in diploid cells (Fig. 2a, b, Supplementary Figure **1**)  Supplementary Table 1

Genes (37): GRIA2, GRIA3, GRIA4, GRID1, GRID2, GRID2IP, GRIK1, GRIK2, GRIK3, GRIK4, GRIK5, GRIN1, GRIN2A, GRIN2B, GRIN2C, GRIN2D, GRIN3A, GRIN3B, GRINA, GRIP1, GRIP2, GRIPAP1, GRK1, GRK4, GRK5, GRK6, GRK7, GRM1, GRM2, GRM3, GRM4, GRM5, GRM6, GRM7, GRM8, GRN, GRP
Column: 41408_2023_863_MOESM2_ESM.pdf-183-GRIA1
Caption: ~2-fold increase in global transcript abundance in diploid cells (Fig. 2a, b, Supplementary Figure **1**)  Supplementary Table 1

Genes (37): GRPEL2, GRPR, GRSF1, GRTP1, GRWD1, GRXCR1, GRXCR2, GSC, GSC2, GSDMA, GSDMB, GSDMC, GSDMD, GSE1, GSG1, GSG1L, GSK3A, GSK3B, GSKIP, GSN, GSPT1, GSPT2, GSR, GSS, GSTA1, GSTA2, GSTA3, GSTA4, GSTA5, GSTCD, GSTK1, GSTM1, GSTM2, GSTM3, GSTM4, GSTM5, HASPIN
Column: 41408_2023_863_MOESM2_ESM.pdf-184-GRPEL1
Caption: ~2-fold increase in global transcript abundance in diploid cells (Fig. 2a, b, Supplementary Figure **1**)  Supplementary Table 1

Genes (37): GSTT2, GSTT2B, GSTT4, GSTZ1, GSX1, GSX2, GTF2A1, GTF2A1L, GTF2A2, GTF2B, GTF2E1, GTF2E2, GTF2F1, GTF2F2, GTF2H1, GTF2H2, GTF2H2C, GTF2H2C_2, GTF2H3, GTF2H4, GTF2H5, GTF2I, GTF2IRD1, GTF2IRD2, GTF2IRD2B, GTF3A, GTF3C1, GTF3C2, GTF3C3, GTF3C4, GTF3C5, GTF3C6, GTPBP1, GTPBP10, GTPBP2, POMGNT2, QTMAN
Column: 41408_2023_863_MOESM2_ESM.pdf-185-GSTT1
Caption: ~2-fold increase in global transcript abundance in diploid cells (Fig. 2a, b, Supplementary Figure **1**)  Supplementary Table 1

Genes (29): GTPBP4, GTPBP6, GTPBP8, GTSE1, GTSF1, GTSF1L, GUCA1A, GUCA1B, GUCA1C, GUCA2A, GUCA2B, GUCD1, GUCY1A1, GUCY1A2, GUCY1B1, GUCY2C, GUCY2D, GUCY2F, GUF1, GUK1, GULP1, GUSB, GXYLT1, GXYLT2, GYG1, GYG2, GYPA, LARGE2, MTG2
Column: 41408_2023_863_MOESM2_ESM.pdf-186-GTPBP3
Caption: ~2-fold increase in global transcript abundance in diploid cells (Fig. 2a, b, Supplementary Figure **1**)  Supplementary Table 1

Genes (38): GYPC, GYPE, GYS1, GYS2, GZF1, GZMA, GZMB, GZMH, GZMK, GZMM, H1-0, H1-10, H1-7, H1-8, H2AB1, H2AB2, H2AB3, H2AJ, H2AX, H2AZ1, H2AZ2, H2BW1, H2BW2, H3-3A, H3-3B, H3-5, H6PD, HAAO, HABP2, HABP4, HACE1, HACL1, HADH, HADHA, HADHB, HAGH, MACROH2A1, MACROH2A2
Column: 41408_2023_863_MOESM2_ESM.pdf-187-GYPB
Caption: ~2-fold increase in global transcript abundance in diploid cells (Fig. 2a, b, Supplementary Figure **1**)  Supplementary Table 1

Genes (36): HAMP, HAND1, HAND2, HAO1, HAO2, HAP1, HAPLN1, HAPLN2, HAPLN3, HAPLN4, HARBI1, HARS1, HARS2, HAS1, HAS2, HAS3, HAT1, HAUS1, HAUS2, HAUS3, HAUS4, HAUS5, HAUS6, HAUS7, HAUS8, HAVCR1, HAVCR2, HAX1, HBA1, HBA2, HBB, HBD, HBE1, HBEGF, HBG1, HBG2
Column: 41408_2023_863_MOESM2_ESM.pdf-188-HAL
Caption: ~2-fold increase in global transcript abundance in diploid cells (Fig. 2a, b, Supplementary Figure **1**)  Supplementary Table 1

Genes (30): HBP1, HBQ1, HBS1L, HBZ, HCAR1, HCAR2, HCAR3, HCCS, HCFC1, HCFC1R1, HCFC2, HCK, HCLS1, HCN1, HCN2, HCN3, HCN4, HCRT, HCRTR1, HCRTR2, HCST, HDAC1, HDAC10, HDAC11, HDAC2, HDAC3, HDAC4, HDAC5, HDAC6, HDAC7
Column: 41408_2023_863_MOESM2_ESM.pdf-189-HBM
Caption: ~2-fold increase in global transcript abundance in diploid cells (Fig. 2a, b, Supplementary Figure **1**)  Supplementary Table 1

Genes (40): DNAAF5, HDAC9, HDC, HDDC2, HDDC3, HDGF, HDGFL1, HDGFL2, HDGFL3, HDHD2, HDHD3, HDLBP, HDX, HEATR1, HEATR3, HEATR4, HEATR5A, HEATR5B, HEATR6, HEBP1, HEBP2, HECA, HECTD1, HECTD2, HECTD3, HECTD4, HECW1, HECW2, HEG1, HELB, HELLS, HELQ, HELT, HELZ, HELZ2, HEMGN, HEMK1, HENMT1, HEPACAM, PUDP
Column: 41408_2023_863_MOESM2_ESM.pdf-190-HDAC8
Caption: ~2-fold increase in global transcript abundance in diploid cells (Fig. 2a, b, Supplementary Figure **1**)  Supplementary Table 1

Genes (33): HEPH, HEPHL1, HEPN1, HERC1, HERC2, HERC3, HERC4, HERC5, HERC6, HERPUD1, HERPUD2, HES1, HES2, HES3, HES4, HES5, HES6, HES7, HESX1, HEXA, HEXB, HEXD, HEXIM1, HEXIM2, HEY1, HEY2, HEYL, HFE, HFM1, HGD, HGF, HGFAC, HJV
Column: 41408_2023_863_MOESM2_ESM.pdf-191-HEPACAM2
Caption: ~2-fold increase in global transcript abundance in diploid cells (Fig. 2a, b, Supplementary Figure **1**)  Supplementary Table 1

Genes (35): H1-1, HHEX, HHIP, HHIPL1, HHIPL2, HHLA1, HHLA2, HIBADH, HIBCH, HIC1, HIC2, HID1, HIF1A, HIF1AN, HIF3A, HIGD1A, HIGD1B, HIGD1C, HIGD2A, HIGD2B, HILPDA, HINFP, HINT1, HINT2, HINT3, HIP1, HIP1R, HIPK1, HIPK2, HIPK3, HIPK4, HIRA, HIRIP3, SLC71A1, SLC71A2
Column: 41408_2023_863_MOESM2_ESM.pdf-192-HHATL
Caption: ~2-fold increase in global transcript abundance in diploid cells (Fig. 2a, b, Supplementary Figure **1**)  Supplementary Table 1

Genes (36): H1-2, H1-3, H1-4, H1-6, H2AC1, H2AC11, H2AC12, H2AC13, H2AC14, H2AC15, H2AC16, H2AC17, H2AC4, H2AC6, H2AC7, H2AC8, H2BC1, H2BC11, H2BC12, H2BC13, H2BC14, H2BC15, H2BC17, H2BC3, H2BC5, H2BC9, H3C1, H3C10, H3C11, H3C12, H3C2, H3C3, H3C4, H3C6, H3C7, H3C8
Column: 41408_2023_863_MOESM2_ESM.pdf-193-HIST1H1B
Caption: ~2-fold increase in global transcript abundance in diploid cells (Fig. 2a, b, Supplementary Figure **1**)  Supplementary Table 1

Genes (40): H2AC18, H2AC19, H2AC20, H2AC21, H2AC25, H2BC18, H2BC21, H2BC26, H3-4, H3C13, H3C14, H3C15, H4C11, H4C12, H4C13, H4C14, H4C15, H4C16, H4C2, H4C3, H4C4, H4C5, H4C6, H4C7, H4C8, H4C9, HIVEP1, HIVEP2, HIVEP3, HJURP, HK1, HK2, HK3, HKDC1, HLA-A, HLA-B, HLA-C, HLA-DMA, HLA-DMB, ZNF875
Column: 41408_2023_863_MOESM2_ESM.pdf-194-HIST1H4A
Caption: ~2-fold increase in global transcript abundance in diploid cells (Fig. 2a, b, Supplementary Figure **1**)  Supplementary Table 1

Genes (32): HFE, HLA-DOB, HLA-DPA1, HLA-DPB1, HLA-DQA1, HLA-DQA2, HLA-DQB1, HLA-DQB2, HLA-DRA, HLA-DRB1, HLA-DRB5, HLA-E, HLA-F, HLA-G, HLCS, HLF, HLTF, HLX, HM13, HMBOX1, HMBS, HMCN1, HMG20A, HMG20B, HMGA1, HMGA2, HMGB1, HMGB2, HMGB3, HMGB4, HMGCL, HMGCLL1
Column: 41408_2023_863_MOESM2_ESM.pdf-195-HLA-DOA
Caption: ~2-fold increase in global transcript abundance in diploid cells (Fig. 2a, b, Supplementary Figure **1**)  Supplementary Table 1

Genes (35): ARHGAP45, HMGN1, HMGN2, HMGN3, HMGN4, HMGN5, HMGXB3, HMGXB4, HMHB1, HMMR, HMOX1, HMOX2, HMSD, HMX1, HMX2, HMX3, HNF1A, HNF1B, HNF4A, HNF4G, HNMT, HNRNPA0, HNRNPA1, HNRNPA1L2, HNRNPA2B1, HNRNPA3, HNRNPAB, HNRNPC, HNRNPCL1, HNRNPD, HNRNPF, HNRNPH1, HNRNPH2, JPT1, NSG2
Column: 41408_2023_863_MOESM2_ESM.pdf-196-HMGCS2
Caption: ~2-fold increase in global transcript abundance in diploid cells (Fig. 2a, b, Supplementary Figure **1**)  Supplementary Table 1

Genes (31): HNRNPDL, HNRNPK, HNRNPL, HNRNPLL, HNRNPM, HNRNPR, HNRNPU, HNRNPUL1, HNRNPUL2, HOGA1, HOMER1, HOMER2, HOMER3, HOMEZ, HOOK1, HOOK2, HOOK3, HOPX, HORMAD1, HORMAD2, HOXA1, HOXA10, HOXA11, HOXA13, HOXA2, HOXA3, HOXA4, HOXA5, HOXA6, HOXA7, HOXA9
Column: 41408_2023_863_MOESM2_ESM.pdf-197-HNRNPH3
Caption: ~2-fold increase in global transcript abundance in diploid cells (Fig. 2a, b, Supplementary Figure **1**)  Supplementary Table 1

Genes (38): HOXB1, HOXB13, HOXB2, HOXB3, HOXB4, HOXB5, HOXB6, HOXB7, HOXB8, HOXB9, HOXC10, HOXC11, HOXC12, HOXC13, HOXC4, HOXC5, HOXC6, HOXC8, HOXC9, HOXD1, HOXD10, HOXD11, HOXD12, HOXD13, HOXD3, HOXD4, HOXD8, HOXD9, HP, HP1BP3, HPCA, HPCAL1, HPCAL4, HPD, HPDL, HPGD, HPGDS, HPN
Column: 41408_2023_863_MOESM2_ESM.pdf-198-HOXB-AS5
Caption: ~2-fold increase in global transcript abundance in diploid cells (Fig. 2a, b, Supplementary Figure **1**)  Supplementary Table 1

Genes (36): HPRT1, HPS1, HPS3, HPS4, HPS5, HPS6, HPSE, HPSE2, HPX, HR, HRAS, HRC, HRCT1, HRG, HRH1, HRH2, HRH3, HRH4, HRK, HRNR, HS1BP3, HS2ST1, HS3ST1, HS3ST2, HS3ST3A1, HS3ST3B1, HS3ST4, HS3ST5, HS3ST6, HS6ST1, HS6ST2, HS6ST3, PLAAT1, PLAAT2, PLAAT5, RIDA
Column: 41408_2023_863_MOESM2_ESM.pdf-199-HPR
Caption: ~2-fold increase in global transcript abundance in diploid cells (Fig. 2a, b, Supplementary Figure **1**)  Supplementary Table 1

Genes (36): HSD11B1L, HSD11B2, HSD17B1, HSD17B10, HSD17B11, HSD17B12, HSD17B13, HSD17B14, HSD17B2, HSD17B3, HSD17B4, HSD17B6, HSD17B7, HSD17B8, HSD3B1, HSD3B2, HSD3B7, HSDL1, HSDL2, HSF1, HSF2, HSF2BP, HSF4, HSF5, HSFX1, HSFX2, HSFY1, HSFY2, HSH2D, HSP90AA1, HSP90AB1, HSP90B1, HSPA12A, HSPA12B, HSPA13, HSPA14
Column: 41408_2023_863_MOESM2_ESM.pdf-200-HSD11B1
Caption: ~2-fold increase in global transcript abundance in diploid cells (Fig. 2a, b, Supplementary Figure **1**)  Supplementary Table 1

Genes (34): HSPA4, HSPA4L, HSPA5, HSPA6, HSPA8, HSPA9, HSPB1, HSPB2, HSPB3, HSPB6, HSPB7, HSPB8, HSPB9, HSPBAP1, HSPBP1, HSPD1, HSPE1, HSPE1-MOB4, HSPG2, HSPH1, HTATIP2, HTATSF1, HTN1, HTN3, HTR1A, HTR1B, HTR1D, HTR1E, HTR1F, HTR2A, HTR2B, HTR2C, HTR3A, IFT25
Column: 41408_2023_863_MOESM2_ESM.pdf-201-HSPA2
Caption: ~2-fold increase in global transcript abundance in diploid cells (Fig. 2a, b, Supplementary Figure **1**)  Supplementary Table 1

Genes (36): HTR3D, HTR3E, HTR4, HTR5A, HTR6, HTR7, HTRA1, HTRA2, HTRA3, HTRA4, HTT, HUNK, HUS1, HUS1B, HUWE1, HVCN1, HYAL1, HYAL2, HYAL3, HYAL4, HYDIN, HYI, HYLS1, HYOU1, HYPK, IAH1, IAPP, IARS1, IARS2, IBA57, IBSP, IBTK, ICA1, ICA1L, ICAM1, ICAM2
Column: 41408_2023_863_MOESM2_ESM.pdf-203-HTR3C
Caption: ~2-fold increase in global transcript abundance in diploid cells (Fig. 2a, b, Supplementary Figure **1**)  Supplementary Table 1

Genes (40): CILK1, ICAM4, ICAM5, ICMT, ICOS, ICOSLG, ID1, ID2, ID3, ID4, IDE, IDH1, IDH2, IDH3A, IDH3B, IDH3G, IDI1, IDI2, IDNK, IDO1, IDO2, IDS, IDUA, IER2, IER3, IER3IP1, IER5, IER5L, IFFO1, IFFO2, IFI16, IFI27, IFI27L1, IFI27L2, IFI30, IFI35, IFI44, IFI44L, IFI6, MRPL58
Column: 41408_2023_863_MOESM2_ESM.pdf-204-ICAM3
Caption: ~2-fold increase in global transcript abundance in diploid cells (Fig. 2a, b, Supplementary Figure **1**)  Supplementary Table 1

Genes (40): IFIT1, IFIT1B, IFIT2, IFIT3, IFIT5, IFITM1, IFITM10, IFITM2, IFITM3, IFITM5, IFNA1, IFNA10, IFNA13, IFNA14, IFNA16, IFNA17, IFNA2, IFNA21, IFNA4, IFNA5, IFNA6, IFNA7, IFNA8, IFNAR1, IFNAR2, IFNB1, IFNE, IFNG, IFNGR1, IFNGR2, IFNK, IFNL1, IFNL2, IFNL3, IFNL4, IFNLR1, IFNW1, IFRD1, IFRD2, LMNTD1
Column: 41408_2023_863_MOESM2_ESM.pdf-205-IFIH1
Caption: ~2-fold increase in global transcript abundance in diploid cells (Fig. 2a, b, Supplementary Figure **1**)  Supplementary Table 1

Genes (40): IFT140, IFT172, IFT20, IFT27, IFT43, IFT46, IFT52, IFT57, IFT74, IFT80, IFT81, IFT88, IGBP1, IGDCC3, IGDCC4, IGF1, IGF1R, IGF2, IGF2BP1, IGF2BP2, IGF2BP3, IGF2R, IGFALS, IGFBP1, IGFBP2, IGFBP3, IGFBP4, IGFBP5, IGFBP6, IGFBP7, IGFBPL1, IGFL1, IGFL2, IGFL3, IGFL4, IGFLR1, IGFN1, IGHMBP2, IGIP, JCHAIN
Column: 41408_2023_863_MOESM2_ESM.pdf-206-IFT122
Caption: ~2-fold increase in global transcript abundance in diploid cells (Fig. 2a, b, Supplementary Figure **1**)  Supplementary Table 1

Genes (38): ELP1, IGLL5, IGLON5, IGSF1, IGSF10, IGSF11, IGSF21, IGSF22, IGSF23, IGSF3, IGSF5, IGSF6, IGSF8, IGSF9, IGSF9B, IHH, IK, IKBIP, IKBKB, IKBKE, IKBKG, IKZF1, IKZF2, IKZF3, IKZF4, IKZF5, IL10, IL10RA, IL10RB, IL11, IL11RA, IL12A, IL12B, IL12RB1, IL12RB2, IL13, IL13RA1, IL13RA2
Column: 41408_2023_863_MOESM2_ESM.pdf-207-IGLL3P
Caption: ~2-fold increase in global transcript abundance in diploid cells (Fig. 2a, b, Supplementary Figure **1**)  Supplementary Table 1

Genes (40): IL17B, IL17C, IL17D, IL17F, IL17RA, IL17RB, IL17RC, IL17RD, IL17RE, IL17REL, IL18, IL18BP, IL18R1, IL18RAP, IL19, IL1A, IL1B, IL1R1, IL1R2, IL1RAP, IL1RAPL1, IL1RAPL2, IL1RN, IL2, IL20, IL20RA, IL20RB, IL21, IL21R, IL22, IL22RA1, IL22RA2, IL23A, IL23R, IL24, IL25, IL26, IL33R, IL36R, IL38
Column: 41408_2023_863_MOESM2_ESM.pdf-208-IL17A
Caption: ~2-fold increase in global transcript abundance in diploid cells (Fig. 2a, b, Supplementary Figure **1**)  Supplementary Table 1

Genes (41): CXCL8, HACL2, IL27RA, IL2RA, IL2RB, IL2RG, IL3, IL31, IL31RA, IL32, IL33, IL34, IL36A, IL36B, IL36G, IL36RN, IL37, IL3RA, IL4, IL4I1, IL4R, IL5, IL5RA, IL6, IL6R, IL6ST, IL7, IL7R, IL9, IL9R, ILDR1, ILDR2, ILF2, ILF3, ILK, ILKAP, IMMP1L, IMMP2L, IMMT, IMP3, IMP4
Column: 41408_2023_863_MOESM2_ESM.pdf-209-IL27
Caption: ~2-fold increase in global transcript abundance in diploid cells (Fig. 2a, b, Supplementary Figure **1**)  Supplementary Table 1

Genes (36): BPNT2, IMPA2, IMPACT, IMPDH1, IMPDH2, IMPG1, IMPG2, INA, INCA1, INCENP, INF2, ING1, ING2, ING3, ING4, ING5, INHA, INHBA, INHBB, INHBC, INHBE, INIP, INMT, INO80, INO80B, INO80C, INO80D, INO80E, INPP1, INPP4A, INPP4B, INPP5A, INPP5B, INPP5D, INPP5E, PATJ
Column: 41408_2023_863_MOESM2_ESM.pdf-210-IMPA1
Caption: ~2-fold increase in global transcript abundance in diploid cells (Fig. 2a, b, Supplementary Figure **1**)  Supplementary Table 1

Genes (40): INPP5J, INPP5K, INPPL1, INS, INS-IGF2, INSC, INSIG1, INSIG2, INSL3, INSL4, INSL5, INSL6, INSM1, INSM2, INSR, INSRR, INTS1, INTS10, INTS12, INTS2, INTS3, INTS4, INTS5, INTS6, INTS7, INTS8, INTS9, INTU, INVS, IP6K1, IP6K2, IP6K3, IPCEF1, IPMK, IPO11, IPO13, IPO4, IPO5, IPO7, IPO8
Column: 41408_2023_863_MOESM2_ESM.pdf-211-INPP5F
Caption: ~2-fold increase in global transcript abundance in diploid cells (Fig. 2a, b, Supplementary Figure **1**)  Supplementary Table 1

Genes (37): DRC10, DRC11, DRC9, IQCB1, IQCC, IQCE, IQCF1, IQCF2, IQCF3, IQCF5, IQCF6, IQCH, IQCJ, IQCJ-SCHIP1, IQCK, IQGAP1, IQGAP2, IQGAP3, IQSEC1, IQSEC2, IQSEC3, IQUB, IRAK1, IRAK1BP1, IRAK2, IRAK3, IRAK4, IREB2, IRF1, IRF2, IRF2BP1, IRF2BP2, IRF2BPL, IRF3, IRF4, IRF5, IRF6
Column: 41408_2023_863_MOESM2_ESM.pdf-212-IPW
Caption: ~2-fold increase in global transcript abundance in diploid cells (Fig. 2a, b, Supplementary Figure **1**)  Supplementary Table 1

Paper: PMC10247733 (part 10 of 15)
